Paper: PMC7036364
Gene lists read by software from the paper's tables and supplementary files (Rummagene). Names were converted to human gene symbols, whatever the organism studied; row order is not kept.

Column: MPP-21-401-s007.docx-0-S_cerevisiae_homologous
Caption: Database (https://www.yeastgenome.org/). Information for the genes examined in this study is listed in Table **S2**  TABLE S2 Information on Setosphaeria turcica genes examined in this study  Click here for additional data file
Genes (9): MRC1 EXO1 LIG4 CHEK2 SLX4 CDC6 FEN1 ATR NR4A2
